Paper: PMC5034845
Source: Rummagene, which extracts columns of genes from supplementary tables. Genes are given as human symbols even where the study used another organism, and not in the table's order.

Column: BIT-112-2373.nxml--Clone
Caption: production, the control was compared to the EPO producing clones (data displayed in Table **II**)  Raw data obtained in duplicate batch cultivations of EPO producing clones (C1‐C7) and the parental clone (Control) in bioreactorsC1C2C3C4C5C6C7Control
Genes (6): C2, C3, C4A, C5, C6, C7

Column: BIT-112-2373-s001.docx-2-CHO_gene_name
Caption: Supporting Information  Click here for additional data file
Genes (237): A4GALT, A4GNT, AGA, ALG1, ALG10B, ALG11, ALG12, ALG14, ALG3, ALG5, ALG6, ALG8, ARSA, ARSB, ARSL, B3GALNT1, B3GALNT2, B3GALT1, B3GALT2, B3GALT4, B3GALT5, B3GALT6, B3GAT1, B3GAT3, B3GNT2, B3GNT3, B3GNT4, B3GNT7, B3GNT8, B4GALNT1, B4GALNT2, B4GALNT3, B4GALNT4, B4GALT1, B4GALT2, B4GALT3, B4GALT4, B4GALT5, B4GALT6, B4GALT7, C1GALT1, C1GALT1C1, CHPF, CHST1, CHST10, CHST11, CHST12, CHST13, CHST14, CHST2, CHST3, CHST4, CHST5, CHST7, CHST9, CHSY1, CMAS, CTBS, CTSA, DAD1, DDOST, DPAGT1, DPM3, DSEL, EXT1, EXT2, EXTL1, EXTL2, EXTL3, FPGT, FUCA1, FUT1, FUT3, FUT4, FUT6, FUT7, FUT8, FUT9, GAA, GAL3ST1, GAL3ST2, GALC, GALE, GALK1, GALK2, GALNS, GALNT1, GALNT11, GALNT12, GALNT13, GALNT14, GALNT2, GALNT3, GALNT5, GALNT6, GALNT7, GALNT8, GALNT9, GBA1, GBGT1, GCNT1, GCNT2, GCNT3, GCNT4, GFPT2, GFUS, GLA, GLB1, GLCE, GM2A, GMDS, GMPPA, GMPPB, GNB1, GNE, GNPDA1, GNPNAT1, GNS, GUSB, HAS2, HAS3, HEXA, HEXB, HK1, HK3, HPSE, HPSE2, HS2ST1, HS3ST1, HS3ST2, HS3ST4, HS3ST5, HS3ST6, HS6ST1, HS6ST2, HS6ST3, HSPA8, HYAL1, HYAL2, HYAL3, HYAL4, IDUA, KHK, LARGE1, LARGE2, LCT, LFNG, LIPA, MAN1A1, MAN1A2, MAN1B1, MAN1C1, MAN2A1, MAN2A2, MAN2B1, MANBA, MFNG, MGAT1, MGAT2, MGAT3, MGAT4A, MGAT4B, MGAT5B, MPI, NAGA, NAGK, NAGLU, NANS, NDST1, NDST2, NDST3, NDST4, NPL, OGT, PAPSS1, PGM1, PIGA, PIGB, PIGC, PIGH, PIGM, PIGP, PIGQ, PMM1, PMM2, POFUT1, POFUT2, POFUT3, POFUT4, POMGNT1, POMT1, POMT2, RACK1, RENBP, RFNG, RPN1, RPN2, SGSH, SLC35A1, SLC35A2, SLC35A3, SLC35A4, SLC35A5, SLC35B1, SLC35B2, SLC35B3, SLC35B4, SLC35C1, SLC35D2, SLC35D3, SLC35E1, SLC35E2B, SLC35E3, SLC35E4, SLC35F1, SLC35F2, SLC35F3, SLC35F4, SLC35F5, SLC35H1, ST8SIA1, ST8SIA2, ST8SIA3, ST8SIA4, ST8SIA6, SULF1, SULF2, UAP1, UGCG, UGDH, UGP2, UGT2A1, UGT8, UST, UXS1, XYLT1, XYLT2
